Source: Rummagene, which extracts columns of genes from supplementary tables. Genes are given as human symbols even where the study used another organism, and not in the table's order.

Genes (17): ARPC1B, KPNA7, TRRAP, SMURF1, BRI3, BAIAP2L1, LMTK2, TMEM130, ARPC1A, BUD31, ZNF789, BHLHA15, PTGR2, PDAP1, CPSF4, NPTX2, MGAT4C
Column: 12863_2020_Article_953.nxml--Gene_name
Caption: PME per kg fat 11, 3, 32 and 1 candidate genes were discovered around **4**  The candidate or nearest genes to the most significant single nucleotide polymorphisms (SNPs) in significant regions based on 5 × 10− 8 for predicted methane emission (PME) per kg milk and fat traits115631249SMARCD3NUB1WDR86CRYGNRHEBPRKAG2GALNTL5GALNT11KMT2CCCT8L2TSHZ2ZNF217BCAS1LOC618593METTL16PAFAH1B1CLUHRAP1GAP2OR1G1LOC540082LOC532238LOC522582LOC509525LOC509526LOC617122LOC508980LOC101902679LOC538966OR3A2aOR1E1LOC615901LOC618124LOC511509LOC618112LOC526294OR3A3aSPATA22ASPATRPV3TRPV1SHPKCTNSTAX1BP3EMC6P2RX5AP2M125293299NXPE4NXPE2CADM1

Genes (34): SHPK, NXPE4, OR1G1, CADM1, RAP1GAP2, OR1E1, WDR86, TSHZ2, NXPE2, ZNF217, PRKAG2, OR3A3, CTNS, SMARCD3, CRYGN, TRPV3, KMT2C, ASPA, P2RX5, RHEB, TAX1BP3, CLUH, EMC6, CCT8L2, BCAS1, AP2M1, GALNT11, METTL16, GALNTL5, PAFAH1B1, NUB1, TRPV1, OR3A2, SPATA22
Column: 12863_2020_Article_953.nxml--Gene_end

Paper: PMC7684878
